Paper: PMC5042458
Source: Rummagene, which extracts columns of genes from supplementary tables. Genes are given as human symbols even where the study used another organism, and not in the table's order.

Column: pone.0163961.s001.docx-0-Unnamed_0
Caption: FdUrd, we abolished the expression of TYMS in DLD-1 and HCT116 cells using siRNA (**S1 Table**)  Efficiency of silencing of folic acid metabolism-related genes by siRNA.The expression of mRNA was evaluated at different time points after transfection with siRNA. Data are presented as percentages of fold changes of mRNA expression following application of gene-specific siRNA relative to control siRNA.(DOCX)  Click here for additional data file
Genes (5): DHFR FOLR1 GART MTHFD1 MTHFR
